Paper: PMC5116582
Source: Rummagene, which extracts columns of genes from supplementary tables. Genes are given as human symbols even where the study used another organism, and not in the table's order.

Column: srep37549.nxml--Gene
Caption: analyzed by three independent algorithms (geNorm, NormFinder and deltaCt), whereas BestKeeper supported 18 S, G**6**  Stability ranking of the candidate reference genes using five algorithms in hepatic caecum of B. belcheri challenged with LPSRankS20L13TBPACTHPRTTUBEF1ACYCUBCGAPDHG6PDH18 SL3
Genes (8): CYCS GAPDH H6PD HPRT1 RPS20 TBP TUB UBC
